Gene lists read by software from the paper's tables and supplementary files (Rummagene). Names were converted to human gene symbols, whatever the organism studied; row order is not kept.

Genes (13): CYP11A1, CYP11B1, CYP17A1, CYP19A1, CYP1A1, CYP1B1, CYP2C9, CYP3A4, HSD11B1, HSD11B2, HSD17B1, HSD3B1, PRL
Column: BCPT-137-0.nxml-TABLE_1-Hormone_enzyme_receptor

Paper: PMC12246888
